Paper: PMC8671151
Gene lists read by software from the paper's tables and supplementary files (Rummagene). Names were converted to human gene symbols, whatever the organism studied; row order is not kept.

Column: v1.xml-Table_1-Gene
Genes (35): AGK, CERK, DGKA, DGKB, DGKD, DGKE, DGKG, DGKH, DGKI, DGKK, DGKQ, DGKZ, IPMK, PI4K2A, PI4K2B, PI4KA, PI4KB, PIK3C2A, PIK3C2B, PIK3C2G, PIK3C3, PIK3CA, PIK3CB, PIK3CD, PIK3CG, PIKFYVE, PIP4K2A, PIP4K2B, PIP4K2C, PIP5K1A, PIP5K1B, PIP5K1C, PIP5KL1, SPHK1, SPHK2
